Paper: PMC8264160
Gene lists read by software from the paper's tables and supplementary files (Rummagene). Names were converted to human gene symbols, whatever the organism studied; row order is not kept.

Column: mmc25.xlsx-Table_S24-Gene
Caption: pattern of enrichment across all cases and which had Log2 fold changes > ±1 (**Table S24**)  Table S24. Proteomic-level data for 381 proteins which displayed the same pattern of enrichment across all 9 cases and which had Log2 fold-changes > ±1 used as input for Ingenuity Pathway Analysis, related to STAR methods
Genes (373): A1BG A2M AEBP1 AFG3L2 AGT AHSG ALB ALDH1L2 ALDH5A1 AMBP ANGPTL2 ANTXR1 ANXA6 AOC3 APCS APOA1 APOA4 APOB APOBR APOC1 APOE APOL1 APOO ARFGAP3 ARG1 ARHGAP18 ARHGAP45 ASPN AZGP1 BAG3 BGN BPHL C1QB C1QC C1R C1S C1orf198 C2 C3 C4B C4BPA C5 C6 C7 C8A C8B C8G C9 CA2 CALD1 CALML5 CASP14 CAVIN1 CAVIN3 CBR1 CCDC80 CD14 CD163 CDH11 CDH13 CFB CFH CFI CGN CLDN3 CLIC4 CLU CNN1 CNN2 CNN3 COA3 COL11A1 COL12A1 COL14A1 COL15A1 COL1A1 COL1A2 COL3A1 COL4A1 COL4A2 COL5A1 COL5A2 COL6A1 COL6A2 COL6A3 COL8A1 COMP CORO1C CORO7 CPXM1 CSRP1 CSTA CXADR CYP51A1 CYRIA DAB2 DARS2 DBT DCD DCN DDX21 DES DGKA DHCR7 DNAJC19 DOCK11 DOCK2 DPT DPYSL3 DSC1 DSG1 DYSF ECM1 EEF1E1 EFEMP1 EFEMP2 EHD2 ELMO1 ELMO2 EMILIN1 EMILIN2 ENG ENTPD1 EPB41L3 EPCAM EVL F13A1 F2 FAP FBLN1 FBLN2 FBN1 FERMT2 FERMT3 FGA FGB FGG FKBP11 FKBP1A FLG FLNA FLNC FMNL1 FMOD FN1 FTL GC GGT5 GIMAP1 GIMAP4 GPX3 GSDMA GSN GTPBP4 HCLS1 HLTF HMOX1 HNRNPA0 HNRNPAB HNRNPC HNRNPU HP HPX HRG HRNR HSPG2 IGLL5 IL16 INPP5D IRAG1 ITGA1 ITGA5 ITGAM ITIH1 ITIH2 ITIH3 ITIH4 ITIH5 ITPR1 ITSN1 KANK2 KLKB1 KNG1 KRR1 KRT1 KRT10 KRT2 KRT7 KRT71 KRT77 KRT78 KRT8 KRT9 LAMA4 LAMB1 LASP1 LBP LIMA1 LMCD1 LMOD1 LRP1 LRPPRC LTBP1 LTBP2 LUM LUZP1 LYZ MACROH2A1 MAN1A1 MAP1A MAP7D1 MARCKS MCAM ME1 MICAL1 MMP14 MMP2 MNDA MPP1 MPRIP MRC1 MRC2 MRPL11 MRPL19 MRPL37 MRPL39 MRPL43 MRPS2 MRPS27 MRPS5 MRTO4 MTARC1 MUC1 MXRA5 MYEF2 MYH10 MYH11 MYLK MYO1D MYO1F NAGK NCF2 NCKAP1L NES NEXN NIBAN1 NID1 NID2 NNMT NOLC1 NOP58 NPM1 NPNT NT5E NUCLEOLIN OGN OLFML1 OLFML3 PALLD PARP1 PARVA PDGFRB PDLIM2 PDLIM3 PDLIM4 PDLIM5 PDLIM7 PECAM1 PGK1 PHLDB1 PKP1 PKP3 PLEKHO2 PLG PLS3 PLTP PLXDC2 PLXNC1 PNO1 PON1 POSTN PPP1R12C PPP1R18 PRELP PRKG1 PTPRC PTX3 PXDN RAB23 RAI14 RASAL1 RASAL3 RASIP1 RCN3 RIPOR1 RPL35A RPS9 RRP12 SAA4 SBSN SEC23A SEC24D SERPINA1 SERPINA3 SERPINA4 SERPINA5 SERPINA6 SERPINA7 SERPINC1 SERPIND1 SERPINF1 SERPINF2 SERPING1 SFXN3 SLC25A10 SLC34A2 SLC4A1 SLMAP SNX18 SNX9 SORBS2 SORBS3 SPINT1 SPTA1 SRSF6 SSB SSRP1 STAB1 STK10 SULF1 SUMO1 SVIL SYNE1 SYNM SYNPO2 TACSTD2 TBXAS1 TF TFB2M TGFB1I1 TGFBI TGM2 TGM3 THBS1 THBS2 THBS3 THEM6 TNC TNS2 TNXB TOMM5 TPM1 TPM2 TPM3 TPM4 TSN TSTD1 TYMP UAP1L1 UGDH UQCC2 UQCR10 UQCRB VAT1 VAV1 VCAM1 VCAN VIM VTN VWA1 VWF WAS WDR12

Column: mmc13.xlsx-Table_S12-Unnamed_0
Caption: Unsupervised hierarchical cluster analysis of proteins (Table S11; Figures 2E and 2F) and transcripts (**Table S12**)  Table S12. Unsupervised analysis of transcript abundance (median absolute deviation >1) measured in cases 343WB and 343WH, related to STAR methods
Genes (788): ABCA6 ABCA8 ABCA9 ABCC11 ABCC9 ABO ACSL6 ACSS2 ACTA2 ACTG2 ACTL8 ACVR1C ADAMDEC1 ADAMTS12 ADAMTS14 ADAMTS19 ADAMTS4 ADAMTS9 ADGRA2 ADH1B AFAP1L2 AGAP2 AJAP1 AK1 AK5 AKAP14 AKAP19 ALDH1L1 ALDH1L2 ALPL ALPP ALX1 AMH AMPD1 AMPH ANGPTL2 ANGPTL4 ANK3 ANKRD30BL ANTXR2 ANXA8 AOC3 APLNR APOBEC3A APOC2 APOD APOL3 APOL6 AQP6 ARHGAP15 ARHGAP20 ARHGAP24 ARHGAP9 ARHGDIG ARHGEF35 ARL17B ARSL ASB2 ASIC2 ASPN ASTN1 ATP13A4 ATP2A3 ATP2B2 ATP2C2 ATRNL1 AUNIP AVPR1A AZGP1 B3GAT1 BARX1 BARX2 BATF BBOX1 BCAT1 BCL11A BCL11B BHLHA15 BRSK2 BTLA C11orf96 C16orf54 C1QTNF1 C1QTNF2 C1orf141 C3orf70 C4A C6 C6orf118 C6orf52 C7 C7orf57 C9orf152 CA9 CABP7 CACNA1H CACNB2 CALB2 CALHM5 CAPZA3 CATIP CBR3 CC2D2B CCDC102B CCDC13 CCDC169 CCDC57 CCDC74B CCDC87 CCL11 CCL14 CCL18 CCL19 CCL21 CCN4 CCN5 CCN6 CCR2 CCR4 CCR7 CD2 CD244 CD247 CD302 CD36 CD38 CD3D CD3E CD3G CD48 CD5 CD52 CD69 CD79A CDHR4 CDK15 CDO1 CES1 CFAP107 CFAP141 CFAP157 CFAP276 CFAP299 CFAP52 CFAP74 CFD CFH CH25H CHIT1 CHRD CHRM3 CHRNA4 CIBAR2 CIMIP1 CLDN10 CLDN11 CLDN16 CLEC11A CLEC12A CLEC18B CLEC2B CLMP CLXN CNN1 CNRIP1 CNTN1 COL10A1 COL11A2 COL14A1 COL15A1 COL16A1 COL1A1 COL1A2 COL3A1 COL5A3 COL6A3 COL8A1 COL8A2 COL9A1 CORO6 CPED1 CPNE4 CRABP1 CRACR2B CRB1 CREB3L1 CRISP2 CRISP3 CRYGC CRYGD CSDE1 CSMD1 CST7 CTCFL CTHRC1 CXCL12 CXCL9 CXCR6 CXXC4 CXorf49 CYP11A1 CYP26C1 CYSLTR1 CYTIP CZIB DAB1 DACH1 DACH2 DAW1 DCN DCST1 DDX25 DHH DKK2 DKK4 DLGAP3 DMRTC1B DNAAF8 DNAI2 DND1 DOK6 DPEP3 DPT DRC1 DTHD1 DYNLRB2 DYNLT5 ECM2 ECSCR EDIL3 EDNRA EFEMP1 EGR2 ELFN1 ELOVL2 EMCN EMILIN1 ENOX1 ENPP3 EPHA6 ERCC6L ERICH3 ETV1 EVI2A EVL F2RL3 FABP4 FAIM2 FAM133A FAM135B FAM177B FAM178B FAM180A FAM186B FAM216B FAM81A FAM81B FAP FASLG FAT3 FBLN2 FCER1A FCMR FCN1 FGF7 FGFR2 FGL1 FHL5 FKBP5 FLACC1 FLRT2 FMN2 FMO2 FMO3 FOLH1 FOS FOXA3 FOXF2 FOXP3 FREM2 FSD1 FSTL4 FXYD7 GAB3 GAGE2A GARIN5A GASK1B GATA2 GCSAM GDF10 GDF6 GFAP GFRA1 GGT5 GIMAP5 GIMAP7 GJD3 GLIPR1 GLT8D2 GLYATL1 GPAT2 GPM6A GPNMB GPR158 GPR160 GPR174 GPR18 GPR68 GREM1 GREM2 GRIA2 GRIK3 GRIK4 GRM1 GRP GSTM5 GSTT1 GTSF1 GUCY1A2 GZMA GZMH GZMK GZMM H3C6 HAAO HAVCR1 HEATR4 HIF3A HLA-B HLA-C HLA-DQA1 HLA-DQB2 HLA-DRB1 HMGCLL1 HOATZ HOPX HOXB9 HOXC6 HOXD3 HOXD4 HPCA HPGD HRC HS3ST2 HSD11B1 HSD17B6 HSF5 HTR1E HTR2B HTR3A ICAM3 IFFO1 IFIT3 IGF2BP1 IGFBP4 IGFL2 IGLL5 IKBKE IKZF1 IKZF3 IL10 IL18RAP IL1R2 IL1RAPL1 IL2RB IL2RG IL33 IL5RA IL7 IL7R INA INHBA INMT INSYN1 INSYN2B IRAG1 IRF4 ISL1 ISM1 ITGA1 ITGA11 ITGAD ITGAL ITGBL1 ITLN1 JAML JCHAIN JPH3 JPH4 JSRP1 KCNA3 KCNAB1 KCNC3 KCND2 KCNE5 KCNF1 KCNH1 KCNJ8 KCNK6 KCNRG KCNS1 KHDC1 KIAA1210 KIAA1549L KIF12 KLF2 KLHL34 KLK13 KLRB1 KLRC3 KLRD1 KLRG2 KLRK1 KNDC1 KPNA7 KRIT1 KRT14 KRT17 KRT23 KRTAP5-2 KYNU L1TD1 LAX1 LDB2 LDLRAD1 LDLRAD2 LEFTY2 LEMD1 LHFPL6 LHX1 LHX4 LHX6 LILRA4 LILRB2 LIN7A LIPC LIX1 LMTK1 LPO LPXN LRATD1 LRP2BP LRRC32 LRRC66 LRRC7 LRRN4CL LTB LUM LY6G6D LY96 LYNX1 LYPD2 LYPLAL1 LYZ MAGEA4 MAL MAMLD1 MAN1A1 MAP3K19 MAP7D2 MARCHF10 MAS1 MATN1 MATN4 MCTP1 MEIS3 MGARP MKRN3 MMP19 MMP2 MMP9 MMRN1 MOXD1 MPC1L MRGPRX3 MS4A1 MS4A14 MS4A2 MSC MT1H MUC13 MYH11 MYH3 MYO3B MYOZ2 MZB1 NALF1 NAV2 NEIL1 NELL1 NHLRC1 NID1 NLRC3 NLRP1 NLRP2 NLRP4 NNMT NOTCH4 NPFFR1 NR1I2 NRG4 NRGN NRIP2 NRXN2 NTF3 NTM NTNG2 NUGGC NWD1 OBP2A OGN OLFM3 OMD OR13H1 OR2A42 OR51B5 OR51B6 OR52E6 OR52N2 OR56B1 OR5P2 OR5P3 OTOGL OTX1 OVCH2 P2RX1 P2RY10 P2RY8 P4HA3 PAH PAPLN PAPOLB PARP15 PAX2 PCDH15 PCDHA10 PCDHGA11 PCDHGA7 PCDHGA9 PCDHGB4 PCK1 PCP4L1 PCYT1B PDCD1LG2 PDE10A PDE1A PDGFRA PDLIM3 PDYN PDZRN4 PEMT PERM1 PEX11G PHOSPHO1 PHOX2A PHYHD1 PIEZO2 PIK3R6 PKHD1 PLA1A PLA2G2A PLA2G4A PLAC8 PLIN1 PLPP3 PLPPR1 PLXNA4 PNCK PODN PON3 POSTN POTEC POTEF POTEG POU2AF1 PPFIA2 PPFIA3 PPP4R3C PRDM1 PRDM8 PRKCB PRKG1 PRND PRPH PRPH2 PRRX1 PRSS12 PRSS21 PRSS36 PTCHD1 PTCHD4 PTGDR PTGER3 PTHLH PTPN22 PTPRB PTPRC PTPRD PTPRQ PTPRT RAB25 RAMP3 RASAL3 RASGRF2 RASGRP2 RBP2 RCN3 REG1A RFX8 RGPD2 RGS7BP RGS9BP RHEX RHO RHOH RIMS1 RNF148 RNF180 RNF212 RORB RORC RSPH10B2 RSPH14 RSPO3 RUNX1 RYR3 S1PR1 S1PR4 SAA1 SALL1 SAMD11 SAMD3 SAXO2 SAXO4 SCARA5 SELL SELP SEPTIN1 SERPINB2 SERPINE1 SERPINF1 SFRP1 SFRP2 SFRP4 SH2D1A SH2D3C SH3RF2 SHC2 SHISA2 SIGLEC6 SIGLEC8 SIRPB1 SIRPB2 SIT1 SIX1 SLAMF1 SLAMF6 SLAMF7 SLC10A6 SLC18A2 SLC1A6 SLC23A3 SLC26A9 SLC27A6 SLC28A3 SLC2A4 SLC38A5 SLC43A1 SLC5A1 SLC5A12 SLC6A1 SLC6A15 SLC7A10 SLC9A4 SNAI2 SNX20 SOHLH2 SORCS3 SOSTDC1 SOX11 SPACA9 SPARCL1 SPDEF SPHK1 SPINK6 SPOCD1 SPTB SRD5A2 SRPK3 SRPX SRPX2 ST6GALNAC1 STAP1 STMN2 STRA6 SVEP1 SYCP2 SYNPO2 SYT4 TACR1 TAFA4 TAS2R38 TBX18 TBX3 TCEAL6 TCF15 TCF21 TCP11 TDRD5 TDRD9 TEKT2 TENM1 TENM3 TESPA1 TEX11 TFPI TFPI2 THBS2 THPO TIFAB TIMD4 TLL1 TLL2 TLR8 TMEM119 TMEM156 TMEM190 TMEM200A TMEM255B TMEM273 TMEM72 TNFSF11 TNNI3 TOGARAM2 TPSB2 TRABD2B TRAF3IP3 TRAPPC3L TRAT1 TRIM22 TRIM43 TRIM61 TRMT9B TSHR TTLL10 TTYH1 TTYH2 TUBA4B TUBB2B UBASH3A UBD UBE2U UNC5A UNC5C UPK1B USP6 UTS2B VAT1L VCAM1 VCAN VGLL3 VSIG10L VSTM4 VTCN1 VWA3B WDR17 WDR49 WNT7B XDH YPEL4 ZBTB16 ZC3H12D ZDHHC11 ZEB1 ZFHX4 ZG16B ZNF229 ZNF385D ZNF474 ZNF487 ZNF540 ZNF541 ZNF587B ZNF626 ZNF648 ZNF683 ZNF718 ZYG11A

Column: mmc10.xlsx-Table_S9-Protein
Caption: Unsupervised hierarchical cluster analysis and principal component analysis (PCA) of variably abundant proteins (**Table S9**)  Table S9. Unsupervised analysis of protein abundance (median absolute deviation >0.5) measured in case 343WM, related to Figures 2A and 2B
Genes (1892): A1BG A2M A2ML1 AARSD1 AASDHPPT AASS ABCA1 ABCA8 ABCB10 ABCD3 ABHD11 ABHD14B ABR ACAD9 ACADM ACADVL ACE ACO1 ACO2 ACOT8 ACOX1 ACOX3 ACSS3 ACTBL2 ACTN1 ADD1 ADD2 ADGRA2 ADH1B ADH5 ADIRF ADK ADRA2A ADRM1 ADSS2 AEBP1 AFAP1 AFG3L2 AFM AFTPH AGO3 AGPAT5 AGT AHDC1 AHNAK2 AHSG AIDA AIF1 AIFM1 AK3 AK4 AKAP12 AKAP13 AKR1A1 AKR1B1 AKR1C3 ALB ALCAM ALDH1A1 ALDH1L1 ALDH1L2 ALDH2 ALDH5A1 ALDH7A1 ALDH9A1 ALG11 ALOX5 ALPG AMBP AMFR AMOTL1 AMPD3 ANGPTL2 ANK1 ANK2 ANKFY1 ANKMY2 ANKRD13A ANKRD27 ANKRD35 ANKRD44 ANO6 ANP32B ANTXR1 ANXA2 ANXA3 ANXA5 ANXA6 AOC3 AOX1 AP1M2 AP2A2 AP5Z1 APAF1 APBB1IP APC APCS APOA1 APOA2 APOA4 APOB APOBEC3G APOC1 APOC2 APOC3 APOD APOE APOL1 APOL2 APPL2 APRT AQP1 ARF5 ARFGAP3 ARG1 ARHGAP18 ARHGAP21 ARHGAP23 ARHGAP25 ARHGAP45 ARHGAP6 ARHGDIB ARHGEF40 ARHGEF6 ARK2N ARL2 ARL2BP ARL3 ARL6IP5 ARMC9 ARRB2 ASAP3 ASNS ASPH ASRGL1 ASS1 ATAD1 ATAD3A ATAD3B ATL1 ATOX1 ATP11C ATP2C1 ATP5F1C ATP5F1D ATP5IF1 ATP5PD ATP5PF ATP5PO ATP6AP2 ATPAF1 ATRX ATXN1 ATXN2 AZGP1 B2M B3GLCT B3GNT2 B4GALT1 BAG1 BAG2 BAG3 BASP1 BBS2 BCAP31 BDH1 BDH2 BET1L BGN BICD2 BIN1 BIN2 BIN3 BLMH BLVRA BNC2 BOLA2 BOP1 BRF1 BSG BSPRY BST1 BST2 BTBD2 BTF3L4 C1QB C1QBP C1QC C1QTNF5 C1R C1RL C1S C1orf116 C1orf198 C2 C3 C3orf38 C4A C4B C4BPA C5 C6 C6orf132 C7 C8A C8B C8G C8orf82 C9 CA1 CA2 CACHD1 CACNA2D1 CACNA2D2 CADPS CALB2 CALCOCO2 CALD1 CALHM2 CALM1 CALML5 CALU CAMK2D CAMK2G CAMLG CAMP CAP2 CAPG CAPS CASK CASKIN2 CASP14 CAST CAT CAV1 CAV2 CAVIN1 CAVIN2 CAVIN3 CBLC CBR1 CBS CBX1 CBX5 CCDC102A CCDC12 CCDC121 CCDC167 CCDC50 CCDC80 CCDC88A CCNL1 CD14 CD163 CD209 CD276 CD2AP CD44 CD55 CD63 CD74 CD81 CD82 CD9 CDC16 CDC34 CDC42 CDC42BPA CDC42BPG CDC42EP1 CDCA8 CDH1 CDH11 CDH13 CDH3 CDH5 CDH6 CDK1 CDK6 CDV3 CEMIP2 CENPV CEP120 CEP135 CEP170 CEP192 CERCAM CES2 CETN2 CFAP20 CFAP410 CFB CFH CFI CFL2 CGN CGNL1 CGREF1 CHL1 CHMP4C CHMP7 CHP1 CHRAC1 CHST14 CIB1 CILP CILP2 CIRBP CISD1 CIZ1 CKAP4 CKB CKMT1A CLCN3 CLDN10 CLDN3 CLDN6 CLEC11A CLEC16A CLEC3B CLIC1 CLIC4 CLIC5 CLIC6 CLIP1 CLIP2 CLTA CLU CLUH CMAS CMBL CMPK1 CMTM3 CNN1 CNN2 CNN3 CNTN1 COA3 COASY COL10A1 COL11A1 COL12A1 COL14A1 COL15A1 COL16A1 COL18A1 COL1A1 COL1A2 COL21A1 COL23A1 COL2A1 COL3A1 COL4A1 COL4A2 COL5A1 COL5A2 COL5A3 COL6A1 COL6A2 COL6A3 COL6A6 COL7A1 COL8A1 COLEC12 COLGALT1 COMMD6 COMMD8 COMP COMT COPS6 COPZ2 COQ3 COQ9 CORO1A CORO1B CORO1C CORO2B CORO7 COTL1 COX5A COX5B COX6B1 COX6C COX7A2 COX7A2L COX7C COXFA4 COXFA4L3 CP CPN1 CPNE1 CPVL CPXM1 CPXM2 CPZ CRABP2 CRACD CRACDL CRBN CRELD1 CRIP1 CRK CRLF3 CRMP1 CROCC2 CRP CRTAP CRYL1 CRYZ CRYZL1 CSPG4 CSRP1 CST3 CSTA CTBP2 CTHRC1 CTIF CTNNA2 CTNNAL1 CTSA CTSB CTSG CTSZ CTU1 CWC15 CYB5A CYB5R2 CYB5R3 CYBB CYBRD1 CYCS CYP1B1 CYP27A1 CYP2S1 CYP4B1 CYP51A1 CYRIA DAB2 DAG1 DAPK3 DARS2 DBI DCAF12L1 DCAF5 DCAKD DCD DCHS1 DCN DCUN1D1 DCXR DDAH2 DDHD2 DDT DECR1 DENND1A DENND2B DENND2D DENND6A DES DHCR24 DHCR7 DHFR DHRS2 DHRS7 DHTKD1 DMD DMXL1 DNAJB12 DNAJB4 DNMBP DNPH1 DOCK10 DOCK11 DOCK2 DOCK4 DOCK5 DOCK8 DPH5 DPP4 DPT DPY19L3 DPY19L4 DPY30 DPYSL2 DPYSL3 DPYSL4 DSC1 DSC2 DSE DSG1 DSP DST DUSP3 DVL2 DYNC1I2 DYNC1LI2 DYSF EAPP ECH1 ECHDC1 ECM1 ECM2 ECT2 EEA1 EFEMP1 EFEMP2 EFHD1 EHBP1 EHD2 EHD3 EHHADH EHMT1 EI24 EIF2A EIF2D ELANE ELK1 ELMO1 ELMO2 ELOA ELOB ELP4 EMILIN1 EMILIN2 EMILIN3 EML2 ENAH ENG ENO1 ENO3 ENPP1 ENPP4 ENPP6 ENTPD1 ENTPD4 ENY2 EOGT EPB41 EPB41L2 EPB41L3 EPB42 EPCAM EPHB2 EPHX2 EPPK1 EPS15L1 EPS8 EPS8L1 EPSTI1 EPX ERAP1 ERH ERLIN1 ERLIN2 ERO1A ESD ESPN ESRP1 ETFA EVA1B EVI2B EVL EVPL EXOC5 EXOC6B EXOC7 EXT2 F11 F11R F12 F13A1 F2 F9 FABP3 FABP5 FAF1 FAH FAM114A1 FAM120B FAM162A FAM169A FAM171A2 FAP FARP1 FAS FASN FASTKD4 FAT1 FBLIM1 FBLN1 FBLN2 FBLN5 FBN1 FBN2 FBN3 FBXO21 FCER1G FCGBP FCGR2A FCGRT FCN2 FDFT1 FDX1 FEN1 FERMT1 FERMT2 FERMT3 FGA FGB FGG FGL2 FH FHL1 FHL3 FHOD1 FILIP1L FIS1 FKBP10 FKBP11 FKBP1A FKBP4 FKBP5 FKBP7 FKBP9 FLG FLNA FLNC FMNL1 FMNL2 FMNL3 FMO1 FMOD FN1 FN3KRP FNDC1 FNDC3A FNDC3B FOLR1 FOXRED1 FSCN1 FTH1 FTL FTO FUS FUT8 FXR2 FYCO1 FZD6 GALK2 GALNT12 GALNT3 GALNT4 GART GAS1 GATD3 GATM GBE1 GBP2 GBP4 GC GCDH GDI1 GDPD3 GFM1 GFPT1 GGCT GGT1 GGT5 GIMAP1 GIMAP4 GIMAP5 GIT2 GLB1 GLDC GLG1 GLIPR2 GLOD4 GLRX3 GLS GLT8D1 GLUL GMFG GNA11 GNA13 GNA14 GNAI1 GNAI2 GNAZ GNB2 GNE GNG10 GNG12 GNPDA1 GOLGA3 GOSR2 GPC1 GPC4 GPC6 GPD2 GPI GPRC5A GPSM1 GPT2 GPX3 GPX7 GPX8 GRB2 GRHL2 GRHPR GRPEL1 GSDMA GSDME GSN GSR GSS GSTM2 GSTM3 GSTO1 GTF2A1 GTF2I GUCY1B1 GULP1 GYPC H1-0 H1-2 H1-3 H1-4 H1-5 H2AX H3-3A H4C1 HABP4 HACD2 HAGH HAPLN3 HARS1 HAT1 HAUS8 HBA1 HBB HBD HCLS1 HDGFL3 HDLBP HEPH HGSNAT HIBADH HID1 HIKESHI HINT2 HK2 HK3 HKDC1 HLA-DRB1 HLA-DRB4 HLCS HM13 HMCN1 HMGA1 HMGA2 HMGB3 HMGCL HMGN1 HMGN3 HMGN4 HMGN5 HMOX1 HNRNPA0 HNRNPAB HNRNPDL HOMER3 HOOK1 HOOK3 HP HP1BP3 HPX HRG HRNR HSBP1 HSD11B1 HSD17B7 HSPA12A HSPA12B HSPA13 HSPA14 HSPB8 HSPD1 HSPE1 HSPG2 HSPH1 HTRA1 HTRA2 HVCN1 HYPK IDH2 IFI16 IFT140 IFT54 IGF2R IGFALS IGLL5 IKBIP IL16 IL18 IL4I1 ILK IMPACT IMPDH2 INPP4A INPP5D INTS2 IP6K1 IPO4 IQGAP2 IRAG1 IRAK4 IRF3 ISLR ITGA1 ITGA11 ITGA2B ITGA5 ITGA7 ITGA9 ITGAL ITGAV ITGB1 ITGB3 ITGB5 ITIH1 ITIH2 ITIH3 ITIH4 ITIH5 ITPR1 ITPR2 ITSN1 IVD JAK1 JAM3 JCAD JCHAIN JPT1 JPT2 JUP KANK1 KANK2 KBTBD11 KCTD1 KCTD10 KCTD12 KDM2A KIF11 KIF13B KIF16B KIF1C KIF23 KIF5C KIF7 KLC2 KLHL14 KLHL22 KLK5 KLKB1 KNG1 KPRP KRT1 KRT10 KRT13 KRT14 KRT15 KRT16 KRT17 KRT18 KRT19 KRT2 KRT23 KRT3 KRT31 KRT33B KRT34 KRT36 KRT4 KRT5 KRT6A KRT6B KRT7 KRT72 KRT75 KRT77 KRT78 KRT79 KRT8 KRT80 KRT85 KRT9 KTI12 KTN1 KXD1 L1CAM L2HGDH LACTB LAD1 LAMA1 LAMA2 LAMA4 LAMA5 LAMB1 LAMB2 LAMC1 LAMP1 LANCL1 LAP3 LASP1 LBP LCMT1 LCP1 LDHB LDLRAP1 LGALS1 LGALS3 LGALS7 LGALS9 LGMN LIG1 LIMA1 LIMS1 LIX1L LLGL2 LMCD1 LMNA LMNB2 LMOD1 LONP1 LOXL1 LOXL2 LPIN2 LPP LRP1 LRPAP1 LRPPRC LRRC1 LRRC17 LRRC8D LSAMP LSM1 LSP1 LTBP1 LTBP2 LTBP3 LTBP4 LTF LUC7L LUM LUZP1 LXN LYZ MAB21L4 MAMDC2 MAN1A1 MAN2B1 MAN2C1 MANF MAOA MAOB MAP1A MAP1B MAP2 MAP2K3 MAP2K4 MAP4 MAP4K4 MAP4K5 MAP7 MAP7D1 MAP7D3 MAPK14 MAPK7 MAPKAPK2 MAPRE2 MARCKS MARCKSL1 MATN2 MB21D2 MBLAC2 MBOAT1 MCAM MCC MCCC2 MCFD2 MCM3 MCM4 MCM5 MCM6 MDH1 MDH2 ME1 ME3 MECOM MECP2 METAP2 MFAP2 MFSD1 MFSD6 MGARP MGMT MICAL1 MICALL1 MIF MIMS1 MINDY2 MINK1 MIOS MISP MKI67 MLST8 MMAB MME MMP14 MMP2 MMP9 MMRN2 MMS19 MNDA MOB3A MOCS1 MORF4L1 MPI MPO MPP1 MPRIP MPST MPZL1 MRC1 MRC2 MRFAP1 MRPL11 MRPL12 MRPL17 MRPL19 MRPL20 MRPL3 MRPL39 MRPS16 MRPS2 MRPS25 MRPS27 MRPS34 MRPS7 MSH2 MSLN MSN MSR1 MST1 MT-CO2 MT-ND2 MTAP MTCH2 MTFP1 MTMR1 MTMR11 MTMR6 MTR MUC1 MUC16 MVD MVK MX2 MXRA5 MXRA7 MXRA8 MYCBP MYDGF MYEF2 MYG1 MYH10 MYH11 MYH14 MYH9 MYL6 MYL9 MYLK MYO18A MYO1B MYO1D MYO1F NAA50 NADK2 NAGK NAIP NANS NAPRT NASP NAT1 NAXE NCAM1 NCAPG2 NCDN NCF2 NCF4 NCK2 NCKAP1L NCOR2 NDC80 NDRG2 NDUFA2 NDUFA3 NDUFA5 NDUFA6 NDUFA8 NDUFA9 NDUFB5 NDUFC2 NDUFS3 NDUFS8 NDUFV1 NECTIN3 NEDD1 NEDD8 NEK1 NEK7 NES NEXN NFASC NFIA NFU1 NFXL1 NHERF1 NHSL2 NHSL3 NIBAN1 NID1 NID2 NIPSNAP1 NIT2 NME2 NME7 NMRAL1 NNMT NOA1 NOAZFP NOL11 NOL7 NOP16 NOSTRIN NOTCH2 NPEPL1 NPM1 NR2F2 NR3C1 NRP1 NRP2 NSDHL NSMCE4A NSRP1 NSUN2 NSUN4 NT5C NT5E NTMT1 NUBP1 NUCB1 NUCB2 NUCKS1 NUDCD1 NUDT21 NUDT5 NUMBL NUP210 NUP37 OAS2 OAT ODR4 OGDHL OGFR OGN OLFML1 OLFML3 OPLAH OPTN ORM1 OSBPL1A OSBPL5 OTUB1 OTUD6B P3H1 P3H2 P3H3 P3H4 P4HA2 P4HB PACS1 PALD1 PALLD PALM PALM2AKAP2 PALM3 PAM16 PAPSS1 PAPSS2 PARD6B PARS2 PARVA PARVB PARVG PATJ PAWR PAXX PCBD1 PCBP1 PCDH19 PCDH7 PCK2 PCOLCE PCYT2 PDCD5 PDGFRA PDGFRB PDHB PDIA4 PDIA5 PDLIM1 PDLIM2 PDLIM3 PDLIM4 PDLIM5 PDLIM7 PDXDC1 PDZD8 PEAK1 PEBP1 PECAM1 PEF1 PEG3 PES1 PET100 PEX19 PFDN5 PFKL PFN1 PGAM1 PGAP1 PGGT1B PGK1 PGK2 PGLYRP2 PGM1 PGM2 PGM2L1 PGM5 PGR PHB1 PHB2 PHF10 PHF5A PHGDH PHLDB1 PHRF1 PIGK PIGR PIK3R1 PIP4K2A PIP4K2B PITPNA PITPNB PITRM1 PKD2 PKP1 PKP3 PLAT PLCG1 PLCG2 PLCXD3 PLD1 PLEK PLEKHA1 PLEKHG4B PLEKHO2 PLG PLIN3 PLOD1 PLOD2 PLPBP PLPP3 PLS1 PLS3 PLSCR3 PLXDC2 PLXNA2 PLXNC1 PM20D2 PMVK PNISR PNKD PNP PODN POFUT2 POGLUT2 POGLUT3 POLD1 POLD3 POLE3 POMGNT2 PON1 POSTN POTEJ PPA1 PPCS PPFIBP1 PPIF PPIP5K2 PPL PPM1F PPME1 PPP1R11 PPP1R12A PPP1R12B PPP1R12C PPP1R14A PPP1R18 PPP1R7 PPP1R9B PPP2CA PPP2CB PPP2R2A PPP3CA PPP3CB PPP6C PRDX4 PRDX5 PRDX6 PRELP PRG4 PRKACB PRKAR2B PRKCA PRKD1 PRKG1 PRKX PRMT2 PRNP PROS1 PRSS21 PRSS37 PRSS8 PRXL2A PSAP PSAT1 PSD3 PSMB10 PSMB9 PSMD9 PSME2 PSMG1 PTDSS2 PTGES2 PTGFRN PTGIS PTGS1 PTK7 PTPN12 PTPRC PTRH1 PTRHD1 PURA PXDN PYCARD PYCR3 PYGL PYM1 PZP QDPR QKI RAB11FIP5 RAB12 RAB23 RAB25 RAB32 RAB3D RAB5C RAB9A RABEP1 RABL6 RACGAP1 RAD23B RAI14 RALY RAN RANBP1 RAP1A RAP1GDS1 RAP2C RAPH1 RASA1 RASA2 RASA3 RASAL1 RASIP1 RASSF2 RBPMS RBSN RCC2 RCCD1 RCN1 RCN3 RCOR3 RDH13 RELL1 REPS2 RER1 RETREG2 RETREG3 RETSAT RFTN1 RHBDD2 RHOA RHOG RHPN2 RIDA RILPL1 RIPOR1 RNASEL RNASET2 RNF123 RNF14 RNPEP RO60 ROCK1 RP2 RPF2 RPL10 RPL11 RPL13A RPL17 RPL18 RPL19 RPL21 RPL24 RPL26 RPL26L1 RPL28 RPL29 RPL34 RPL35 RPL37 RPL4 RPL7 RPL8 RPLP2 RPS11 RPS13 RPS15 RPS19 RPS23 RPS8 RRAS RRBP1 RRM2B RRP12 RRP15 RSL1D1 RSRC2 RSU1 RTKN RTN3 RUFY2 RUFY3 RUNX1 RYR2 S100A1 S100A10 S100A11 S100A13 S100A14 S100A2 S100A4 S100A6 S100A8 S100A9 SAA1 SAA4 SAAL1 SAP18 SAR1A SARM1 SASH3 SBF1 SBF2 SCARB2 SCARF2 SCD SCEL SCN7A SCP2 SCRN1 SDC2 SDC4 SDHB SEC11C SEC23A SEC24A SEC24D SELENOM SELENOP SEMA3C SERINC5 SERPINA1 SERPINA10 SERPINA3 SERPINA4 SERPINA5 SERPINA6 SERPINA7 SERPINB12 SERPINB2 SERPINB3 SERPINB5 SERPINB6 SERPINC1 SERPIND1 SERPINE2 SERPINF1 SERPINF2 SERPING1 SERPINH1 SET SF3B6 SFN SFXN2 SFXN3 SGCB SGCD SGCE SGTA SH3BGRL SH3BGRL3 SH3D19 SH3GL1 SH3PXD2A SH3PXD2B SHMT2 SHROOM2 SIGIRR SIGLEC1 SIN3B SIPA1 SIX4 SKIC2 SLAIN2 SLC12A4 SLC16A1 SLC16A5 SLC1A4 SLC25A10 SLC25A13 SLC25A35 SLC25A4 SLC25A5 SLC25A6 SLC27A1 SLC2A1 SLC2A3 SLC34A2 SLC38A1 SLC38A7 SLC39A4 SLC41A3 SLC4A1 SLC5A1 SLC7A4 SLC7A8 SLC9A1 SLC9D1 SLMAP SMAD5 SMARCA2 SMCO4 SMPDL3B SMS SMTN SNAP25 SNCA SNCG SNF8 SNRPA SNTB2 SNX17 SNX18 SNX2 SNX29 SNX3 SNX33 SNX6 SNX8 SNX9 SOAT1 SOD1 SOD2 SORBS1 SORBS2 SORBS3 SP100 SPAG9 SPARC SPART SPATS2 SPATS2L SPCS1 SPINT1 SPINT2 SPON1 SPR SPRYD7 SPTA1 SPTB SPTBN1 SPTBN2 SPTLC2 SRGAP2 SRI SRM SRPX2 SRSF1 SRSF2 SRSF4 SRSF5 SRSF6 SRSF9 SS18 SSBP1 ST14 ST3GAL4 STAB1 STAM STAT5B STIM1 STK10 STK4 STOM STON1 STS STX12 STX2 STX3 STX7 STXBP1 SUB1 SUCLG1 SUCLG2 SUGP2 SULT1A4 SUN2 SUOX SUZ12 SVIL SWAP70 SYNE1 SYNE3 SYNGR1 SYNGR2 SYNJ2 SYNM SYNPO SYNPO2 SYTL1 SYTL4 TAB1 TACC1 TACSTD2 TAF2 TAGLN TALDO1 TAX1BP3 TBC1D13 TBC1D17 TBC1D2B TBC1D4 TBC1D8B TBCA TBXAS1 TCEAL4 TCEAL5 TCP11L1 TDRD7 TECR TENM4 TF TFRC TGFB1 TGFB1I1 TGFB2 TGFBI TGM1 TGM2 TGM3 THBS1 THBS2 THBS3 THEM6 THG1L THNSL1 THOP1 THSD4 THUMPD3 TIMCC TIMM10 TIMM10B TIMM13 TIMM21 TIMM23 TIMM44 TIMM8A TIMP1 TIMP2 TIMP3 TKT TLN1 TLN2 TLR3 TM7SF2 TM9SF4 TMC4 TMCC3 TMCO1 TMED7 TMEM119 TMEM179B TMEM186 TMEM230 TMEM259 TMEM263 TMEM41A TMEM65 TMOD1 TMPO TMSB4X TMT1A TMTC3 TNC TNRC6C TNS1 TNS2 TNXB TOLLIP TOM1 TOM1L2 TOMM40 TOMM5 TOMM6 TOP2A TOR1AIP1 TOR4A TPD52 TPD52L1 TPI1 TPM1 TPM2 TPM3 TPM4 TPMT TPP1 TPPP3 TPX2 TRADD TRAP1 TRAPPC12 TRIM21 TRIM22 TRIM29 TRIM3 TRIOBP TRIP13 TRIR TRMT5 TRPM4 TRPV2 TSC1 TSC2 TSPAN15 TSPAN8 TSTD1 TTC28 TTC3 TTN TTR TUBB1 TUBB6 TUBGCP3 TUFM TXN TXNDC12 TXNDC5 TXNL1 TXNRD2 TYMP TYROBP UACA UBA1 UBA7 UBAC2 UBE2C UBE2K UBE2V2 UBXN6 UBXN7 UCHL1 UEVLD UFM1 UGDH UNG UQCC1 UQCC2 UQCC3 UQCR10 UQCRB UQCRC1 UQCRC2 UQCRFS1 UQCRH UQCRQ URB2 USO1 USP47 USP48 USP5 USP6NL UTRN VAMP2 VAMP5 VANGL1 VASN VAT1 VAV1 VCAM1 VCAN VDAC2 VDAC3 VIM VLDLR VPS13B VPS25 VPS29 VPS36 VRK1 VRK2 VSIG2 VTCN1 VTN VWA1 VWF WARS1 WASF3 WASHC2A WASHC2C WASHC3 WASHC4 WASHC5 WDFY1 WDHD1 WDR13 WDR37 WDR44 WDR46 WDR59 WFS1 WIPF3 WLS WNT4 WNT5A WWP2 YBX3 YIPF3 YWHAZ ZBTB20 ZBTB38 ZC3H7B ZDHHC6 ZFP36L1 ZFYVE16 ZFYVE19 ZFYVE26 ZMYM4 ZNF143 ZNF185 ZNF207 ZNF503 ZNF511 ZNF512B ZPR1 ZRANB2 ZSCAN18 ZYX

Column: mmc19.xlsx-Table_S18-Gene_Name_s
Caption: We further measured 281 antibodies (**Table S18**)  Table S18. Information for all antibodies used for RPPA analysis, related to STAR methods
Genes (148): ABL1 ACACA ACLY ACTB AKT1 AKT3 ALK ANXA1 ANXA2 ARRB1 ATM ATR AXL BAD BAK1 BAX BBC3 BCL2 BCR BECN1 BIRC5 BMX BRAF BRCA1 CALR CASP3 CASP6 CASP9 CAV1 CCNA2 CCNB1 CCND1 CD24 CD247 CD276 CD3E CD44 CD63 CD9 CDH2 CDK2 CHEK1 CREB1 CRK CRKL CSF1 CXCL8 DGKA DIABLO DSTN EGFR EGR1 EIF4E EIF4G1 ELK1 ERBB2 ERBB3 ERBB4 ERCC1 ERG ESR1 FADD FGFR1 FN1 FOXM1 FOXO1 FYN GFAP GRB2 GSK3A GSK3B H2AX HDAC1 HDAC3 HDAC4 HDAC6 HMGB1 HSPB1 ICAM1 IGF1 IL10 IL11 IL6 ILK INPP5D INSR IRS1 JAK1 JAK2 KIT LCK LCN1 LMNA LRP6 MDM2 MET MGMT MLH1 MSH2 MSH6 MST1R MTOR MYC MYD88 NANOG NEDD8 NFKBIA NOS3 NPM1 NQO1 NR3C1 PARP1 PDCD1 PDPK1 PDPN PLCG1 PLK1 PRKDC PTEN PTK2 PTK2B PTPRC PXN RAF1 RB1 RELA SDC1 SGK1 SLC26A3 SMAD2 SQSTM1 SRC ST6GALNAC5 STAT1 STAT3 STAT4 STAT6 STK11 TAB2 TGFB1 TLE3 TNF TP53 TSC2 TYK2 VASP VAV3 YAP1

Column: mmc32.xlsx-Table_S31-Tumor
Caption: calculated and ranked to identify the top 5 most and least variable clinical markers (**Table S31**)  Table S31. The top 5 ranked most and least variable proteins from genes measured in a clinical setting, related to STAR methodsA composite list of 70 genes and/or proteins that were examined in the clinical setting for cases 343WP, 343WN, and 343WQ was generated, and variability of protein expression in cases 343WK, 343WQ, and 343WH, for which the full complement of 5 levels/case for each LMD enriched tumor, LMD enriched stroma, and whole tumor were available in our proteomic data. Relative standard deviation (RSD) values of protein expression were calculated between the 5 levels within each collection type within a patient's samples and then ranked. The median rank and median RSD between patients for the top 5 most and least variable proteins within each patients' samples are shown
Genes (10): CHEK2 CTNNB1 FBN1 FGFR2 GNA11 HRAS MGMT PECAM1 SPARC TUBB3

Column: mmc32.xlsx-Table_S31-Stroma
Genes (10): AKT1 FBN1 GNAQ HRAS MET MSH6 RAD50 SPARC TOP1 TUBB3

Column: mmc32.xlsx-Table_S31-Whole_Tumor
Genes (10): ABL1 APC EPCAM MLH1 MSH6 NF1 PTEN RAD50 SMARCA4 TOP1

Column: mmc24.xlsx-Table_S23-GeneID
Caption: were identified in the proteomic and transcriptomic data with Log2 fold changes > ±1 (**Table S23**)  Table S23. Significantly differentially expressed transcript alterations between LMD enriched tumor epithelium versus stroma from case 343WM identified using Ingenuity Pathway Analysis (IPA) of known gene targets of FDA-approved anticancer drugs, related to STAR methodsComparison of prevalent drug targets present in LMD enriched tumor versus stroma was determined using pairwise supervised analysis of proteomic and transcriptomic data with LIMMA adjusted p-value < 0.01 exhibiting a Log2 fold-change cut-off ± 1. The complete list of all differentially expressed genes that are known drug targets from our proteomic-level and transcriptomic-level data was compared with a list of 150 FDA-approved anticancer drugs as of 2014 analyzed in a study by Sun et al. (2017)
Genes (19): AR CD52 CHD1 CSF1R CYP19A1 DNMT1 ESR1 FCGR1A FLT1 HPRT1 IL2RA JAK1 KDR PGF RARA TLR7 TUBA1A TYMS VEGFA
